Paper: PMC12676849
Gene lists read by software from the paper's tables and supplementary files (Rummagene). Names were converted to human gene symbols, whatever the organism studied; row order is not kept.

Column: 12964_2025_Article_2527.nxml-Table_1-Target
Genes (5): ATM PRKDC ATR CHEK1 WEE1
